Source: Rummagene, which extracts columns of genes from supplementary tables. Genes are given as human symbols even where the study used another organism, and not in the table's order.

Genes (8): ABHD12, CHAC1, FZD7, HSPA5, ISCU, PML, SLC11A2, SLC40A1
Column: Table3.xlsx-Sheet1-Gene

Paper: PMC12647037
